Paper: PMC7465113
Source: Rummagene, which extracts columns of genes from supplementary tables. Genes are given as human symbols even where the study used another organism, and not in the table's order.

Column: cells-09-01792.nxml--Galectin
Genes (5): LGALS9, LGALS1, LGALS8, LGALS3, LGALS4
